Paper: PMC11665771
Source: Rummagene, which extracts columns of genes from supplementary tables. Genes are given as human symbols even where the study used another organism, and not in the table's order.

Column: NAU-44-178.nxml-Table_3-Proteins
Genes (87): LTBP2, DEFA1, LCN2, LYVE1, FETUB, CCL25, QPCT, CXCL8, VCAM1, PTPRS, TNFRSF21, CLEC10A, SCARB2, TNFRSF11B, CCL11, CDCP1, MSR1, TNFRSF9, SIGLEC1, CXCL10, CCL5, ANGPTL3, MATN3, CX3CL1, PCOLCE, CCL18, NRTN, CPM, CD200, CRTAM, VWC2, TGFBR3, EPHB6, EFEMP1, SCARF2, CD6, RSPO1, FCGR3B, TIMP1, TNC, LIF, FCGR2A, LAYN, PRCP, SMPD1, EDA2R, GNLY, EFNA4, LILRB2, CD40, WFIKKN1, NTRK2, DNER, ACVRL1, CD244, CCL14, C1QTNF1, CD46, IGFBP6, CXCL9, NBL1, PLXNB1, CA4, FLRT2, PAM, GAS6, F11, ST6GAL1, NAAA, VASN, TIMD4, GP1BA, IL6, UNC5C, CST3, CTSS, CD59, KITLG, CES1, TNF, CD5, IGFBP3, COL18A1, SCARA5, CDH1, CADM3, REG1A
